Paper: PMC2585096
Source: Rummagene, which extracts columns of genes from supplementary tables. Genes are given as human symbols even where the study used another organism, and not in the table's order.

Column: 1471-2407-8-313.nxml--Gene_symbol
Caption: genes, we identified the first five ones that were differentially expressed in more than **5**  Summary of genes beyond the ones already mentioned in the text that were found to be up-regulated by doxorubicin treatment in more than 50% of the probesPAWRTNFAIP3NFKBIAIER3PSEN1RIPK2PEA15BCL2A1NGFBBIRC3CD44
Genes (11): BCL2A1, BIRC3, CD44, IER3, NFKBIA, NGF, PAWR, PEA15, PSEN1, RIPK2, TNFAIP3
